Gene lists read by software from the paper's tables and supplementary files (Rummagene). Names were converted to human gene symbols, whatever the organism studied; row order is not kept.

Genes (11): ANG, ANGPT1, ANXA1, FIBCD1, GCG, INSL4, ITLN1, LAMA3, NMU, NRTN, UTS2
Column: ott-18-15.nxml-Table_1-Gene_Symbol

Paper: PMC11740546
